Source: Rummagene, which extracts columns of genes from supplementary tables. Genes are given as human symbols even where the study used another organism, and not in the table's order.

Genes (971): THUMPD3, WDR64, BRINP1, DAB2IP, TRAPPC12, BEX2, ANP32A, SLC35F2, ESYT2, KRTAP3-3, METTL24, LGALS1, LRIG1, TDRD1, KNOP1, ULBP1, SERINC4, CCDC15, BEND7, NOP56, ABITRAM, HDHD5, DOCK8, ARAP3, SCP2D1, PARPBP, UBAP1L, PINLYP, CER1, OVCH2, ENKD1, SLC50A1, LURAP1L, U2SURP, LECT2, CERS3, MYBPH, CPSF4L, PSMF1, CCDC127, HACD3, LMOD1, TMEM17, ANKRD11, CCDC172, IER2, GASK1A, DPY19L2, RUMY1, VGLL4, RAVER1, ORMDL2, MPC2, VMP1, SNCB, SKOR2, NR2C2AP, WDR35, EIF3L, CNKSR2, CSMD1, AMER3, RIOX2, CEP95, C2CD4C, MYO18B, REEP4, AKAP4, FHDC1, C1QTNF7, OOSP1, PEX26, WDR36, SFTPA1, TIMCC, GAS2L2, ASPDH, AGRN, GK5, LETM1, SELENOP, NUP35, NKD1, CPEB1, EPG5, HNRNPH3, VOPP1, TEX101, CIAPIN1, VPS26C, DCAF12, MYMK, SAV1, TTC27, NIF3L1, MANSC1, AIDA, ZCCHC7, SEPTIN8, DDI1, TMEM178A, SPNS3, OGFOD2, LSP1, FAM110B, KRTAP11-1, LRRC52, CD300LG, DOCK7, BIVM, SP5, EFHC2, PLN, MAGED2, SMAP2, KLHL29, BLOC1S3, ZC3H10, DPY19L1, EFHD1, HMCN1, RNASE9, CIDEC, RMDN2, LMNA, CDH18, CPSF3, IQCJ, HYDIN, THAP1, AP5M1, ZNF692, MAGEA2, RIMKLA, TMEM205, NAV2, PRELID3A, PCDHA5, MYH13, FAM184A, ETAA1, THOC7, SNRNP48, AADACL3, CD207, DRC8, MRAP2, CD96, WDR5B, ARHGEF5, EMC7, TSPAN2, FHOD3, NAA30, HSPB6, PTGFRN, ARRB2, USP50, TNRC6B, TSC1, ZBTB12, CD34, ARHGAP12, MED22, BPIFA2, FAM43A, CDIPT, DNAJC22, LRCH2, KLHL4, DPPA4, NFASC, SLC46A3, CDC42BPA, ATOSB, DNAJC7, LRRC8A, GTSF1, HSF5, THEM5, GREM1, RBM22, CSN1S1, TEX36, MRPL15, TBC1D17, YIPF6, EXD1, CRIPT, UPK3B, LRFN5, PWP2, SNTG1, TRAPPC3, ALKBH7, BAG3, KLRB1, RPH3AL, NIBAN1, SAMD7, STAU2, CIAO2B, CALHM1, NDUFS3, TEX11, NAP1L5, RBM18, CDV3, MEPE, WNK3, LMAN1, BOLA2, SPECC1L, TTBK1, GBP6, DLG5, ANAPC15, FAM3A, FREM3, CDC26, QTRT2, TMEM184A, DNAJC28, FYTTD1, METTL4, SYNE4, MPLKIP, LAMTOR3, TMEM80, MRPL38, ATP1A4, COL26A1, SIT1, SPRR1A, MINPP1, OMP, CEP89, LYSMD4, GOLGA4, FOCAD, TENM4, PODNL1, WLS, CRNKL1, GEMIN7, DEFB1, TMEM100, TMEM109, MED18, BLNK, GINM1, LETM2, SMIM23, ZFYVE27, RNPS1, NSUN7, RABL6, SMC5, MADD, PLS1, RTL9, FAM217A, APOLD1, RAPGEF6, MREG, AMIGO1, CENPP, PCDHB14, AP4E1, SBSPON, FAM221A, DCSTAMP, ELMOD2, ROBO4, TPPP, TLCD1, PLEKHH1, PSMD6, ZBTB4, LCP1, OLFM3, LRRC4C, DAPL1, ESYT1, COTL1, APBB2, TMEM125, YIPF4, CCP110, VANGL2, PDCD2L, TMSB10, PLEKHG4, GSDMA, WDR7, TMEM68, RCBTB1, SAPCD2, TMED3, RGS7BP, PCSK6, PROK2, CDH4, KRCC1, PRR12, HORMAD2, TIMD4, TYW5, OTOP1, MRPS26, SBF2, SH3BGRL2, TMC4, GLIPR1L1, VIT, FAM53C, GLMN, PRPF38A, CCDC174, AKIRIN2, UTP18, SPP2, PACS1, MRPL41, CCNYL1, KRT81, OSBPL11, CRISPLD1, CBARP, ZC3H12B, CDKN1A, SPTY2D1, JTB, PCDHB15, TMEM126B, SPRYD3, SHISA7, CLSTN2, STOML3, VMO1, MRFAP1, CCDC154, HINT2, ASXL1, KRT82, ERICH3, UPK1A, IBA57, RSPH10B, CFAP73, SEMA4A, STN1, SCGN, OTUD4, ACER2, LACTBL1, PHYHIPL, VSTM2A, ADAMTSL1, CCDC120, MIS18A, INO80E, TMEM70, YAE1, DENND3, C12orf57, ZDHHC18, NCBP2, QRICH1, NAA38, SH3BP5L, CBLN1, PSD2, LAMTOR2, CDNF, H4C9, ZDHHC24, MCFD2, AKAP1, LRRTM4, DYNLT4, ZSCAN5B, OBSCN, TTPAL, RPS4X, ZGRF1, PCDHGB1, TMEM26, PRRT1, CPSF7, NAALADL2, BCAN, MNDA, RGN, UXT, MEGF6, EGFL7, TIFA, DNAJB11, VPS9D1, LFNG, CALD1, CBY2, RPL8, SLC6A7, TBC1D12, TOMM5, CCDC149, CHORDC1, RBMX2, COQ7, CBLN4, LY86, WDR77, JMJD1C, FRMD4A, MICU2, SYNJ2BP, CUEDC2, FER1L6, ATRAID, UNC13A, ANKRD31, FBL, SLC25A35, MAP2K2, AMOT, RHBDD3, GRAMD2A, ACAP1, GOLM2, PURG, SLC16A13, MOB2, MACC1, IFT20, PTBP2, ARHGAP8, STRBP, LRRC37A, PRAMEF25, ZMYM1, KDM4B, BMP10, MILR1, RGS9BP, CAMK2N2, CCDC32, REEP3, RSL1D1, CTXN3, SYCN, MROH2A, MUCL1, MEIOB, LRIT2, ARTN, NUDCD3, RNF148, CRTC2, ZDHHC20, SLC25A53, DPH2, CCDC24, FAM111A, LSAMP, ZNG1A, TUBGCP5, EMB, AQR, BAIAP3, TLE5, WIPF3, SLC35F6, GSTA1, MAPKBP1, TREML4, TMEM106A, ORM1, TAS1R3, MAP1LC3B, TESMIN, DENND6B, LINGO4, IGSF5, NPM3, MRPS35, DACT3, CFHR1, CYB561A3, FAM168A, WSCD1, GOLT1B, MRPL4, MS4A13, LAMA5, BPIFB2, SGF29, CHMP4C, GRAMD1A, OPTC, NCKAP5, CDKN1C, ZBBX, LAMTOR4, NCBP1, ALKBH4, CALM1, PRPF40A, CFAP57, PTBP3, FAM76B, MAB21L3, NUTM1, MAP1LC3A, STMN4, UBAP2L, ANKRD23, ARID3C, LIMS2, RRP1, DSCAML1, CNIH2, GIMAP7, ZBTB39, ITPRIP, PPP1R37, PLEKHN1, TNRC6A, ATMIN, SPOCK1, KCTD21, SNTG2, STRN, RBM15, COQ10A, RPLP0, ARL14EPL, TOR1B, LRRC58, LRRC26, TATDN2, PCDHA9, UBQLN2, IL17RD, GFRAL, TMCO2, XKR7, TCERG1L, TSPAN15, CCDC43, CACYBP, SSC4D, MYZAP, GOLPH3, THEMIS2, SPMIP9, BRCC3, PARVB, BICD2, CFAP65, RALY, LRRC69, DCAF12L2, UBXN4, VWA3A, SLC9B1, TMEM182, FAM124A, NUTF2, FOXI3, YIPF3, CCDC177, MVB12A, SKIC8, MAGEA6, TMEM164, LINGO2, VTA1, HNRNPC, ADIG, SCAMP4, SH3BP1, SPINK6, RCC1L, MOSPD1, RWDD4, BROX, COLQ, NYAP1, PNO1, ATPSCKMT, SERAC1, SACK1F, GDF1, TMEM151B, H4C3, LAPTM4A, MPND, ARL9, TTC22, IRAK1BP1, GMCL1, GDPGP1, CCDC51, MYO9A, TFF1, DAGLA, CACTIN, GPBP1L1, ZC3HAV1L, TREML2, TES, FOXRED1, CDH24, MOSPD2, DST, TBC1D8B, TFF2, MOB3A, POLR2L, MESP1, TPPP2, SLC43A3, PRPH, NRIP3, TXNDC9, GTSF1L, XKRX, PAQR4, ACTL10, CCDC60, IL1RAPL1, CEP70, HIC2, ARRDC3, PTX3, SUMF1, MROH7, LHFPL7, LZTS2, TASOR2, LRRN2, MRPS12, TTC9B, MIGA1, DOK7, PLEKHB1, SDC1, VPS25, LRRC8E, GAREM1, LKAAEAR1, GAL, SF3B2, HJV, ITM2A, LRRC72, PRR14, ZAR1, ARL6IP5, IFT172, HPCA, COPS4, LYRM4, ZSWIM5, PRRG4, RBM28, TXNIP, GLDN, DMRTA1, PELI1, ASF1B, LURAP1, SLC18B1, DCST2, KIZ, GPSM1, COBL, GAP43, MAD2L1, ZNF235, POM121L12, WDR81, LRRK1, MRPL36, TMEM229A, DNAJB4, CAB39, ZIC4, LRFN4, SERPINB10, CFAP184, CHCHD1, TRAPPC4, LEPROTL1, FCHSD1, ZNF740, ENTHD1, BBX, RINT1, OPRPN, SGIP1, TNFSF9, XKR5, STARD13, EML6, KRTAP9-9, GEMIN5, SHISAL2B, RALYL, PARP8, DNAJB9, TMSB4X, ARHGEF33, PSME4, TENT5A, PCNX1, MEGF10, EFCAB5, ZIK1, LIN7B, TAC4, SCAF1, DCBLD2, MGAT5B, MVB12B, MSTO1, SDAD1, FIZ1, RWDD3, IFT88, GRWD1, PRRT2, NUDCD1, MANSC4, SPTLC1, CRTC3, ITGA1, ARL3, RGMA, SGSM2, FAM151B, ADAD2, DYNLT3, TOMM34, MEA1, ITM2C, CPSF4, HAUS2, QTMAN, TSPAN5, CDYL2, TBC1D15, FYB1, ARHGAP10, METTL16, EFR3A, TRNAU1AP, HNRNPL, ITGB8, LRRC63, CLPTM1, STING1, ARFIP1, BIN2, GLOD5, FNDC3A, MEI4, C1QTNF3, SZRD1, FGL1, YIPF1, STAG2, BAMBI, SMIM8, SRSF12, ZFP92, FNDC7, TXN2, MBOAT2, VASH1, ADAMTSL4, DND1, IZUMO1, CDKAL1, PRKRA, DRC7, KCNK1, TMEM127, CATSPERZ, TCHHL1, LY6D, CRYL1, RAB13, TMEM270, TMEM120A, RPL35, MRPL45, LRRC34, MGARP, NOL10, RTBDN, CRLF2, NXPH1, MTFR1L, LUM, ARL14, ULK3, IMP4, VPS4A, PCDHA4, DPT, PLEKHG1, GRID2IP, R3HCC1, DNTTIP2, TMEM132E, ALKBH8, LRIG3, IRGQ, LYSMD1, CHAF1B, TSGA10, STIM2, TM7SF3, HAMP, SHC4, SULT6B1, ICOSLG, NOXA1, EVI5L, ZWINT, CHAC2, PBDC1, SMC3, ERV3-1, MYOM1, RBMX, THSD1, ARHGAP36, MIF4GD, KRTAP13-1, FRY, TMA7, CWC25, MYOF, CAPZA3, TXLNB, KLHL32, KLHL41, CDH22, GLCCI1, PSENEN, LY6G6D, TAPBPL, CDKN3, LCP2, KNL1, SPECC1, LIN28B, MYH14, CDC50A, KIF21A, DKK3, PARVG, VMA22, CADPS2, ULK4, RGS21, CABP7, RGS5, SAC3D1, CDIP1, MAU2, POGK, MTX3, H3-3A, SFI1, AFAP1L1, NSFL1C, VAMP7, SPACA1, TMEM63C, LPP, TCF24, NELL1, TMEM102, CATSPERD, CTR9, RGS13, PHETA1, KRTAP22-2, NUP188, H2AC4, TRAF3IP3, PCED1A, DNAJB1, OTOGL, COL25A1, LYPD6B, CLDN25, SLC35B3, GCA, RIN2, UBR4, NIPSNAP3B, KRTAP3-1, MCUR1, NANOS1, IL31, UBE2E1, RIPOR1, CCDC27, TBC1D10A, PCDHGA1, DCDC2B, BSN, GTF2H5, MSANTD1, FNIP2, NIPA1, GXYLT2, MYO5C, FEZF2, PARP4, IGSF9, RPP25, EML2, CPSF2, LY6E, STAC3, MIMS2, LY96, NCAPH, RASAL3, DSCC1, FILIP1, LYAR, KBTBD7, ITLN1, TEDDM1, INTS9, CLDN8, FOXR2, BEST3, TMED2, EXOC3L2, TSTD3P, LELP1, SMG6, ANGPTL7, INTS14, HIP1R, ANKMY1, RADIL, ABHD16A, DRC11, DCP1B, DYNAP, SMIM19, TMOD3, USE1, EFCAB7, HEBP2, MAP3K15, GALP, ECM2, SLC6A16, PRL, PLEKHA8
Column: NIHMS1806832-supplement-2.xlsx-z_score_2_5-Gene_symbol
Caption: the differential read counts of barcoded shRNA in ATP-resistant and -sensitive cells (Figure 3A; **Table S1**)

Genes (366): LRIT2, METTL4, TMEM102, STAG2, TREML2, PEX26, SLC46A3, GRAMD1B, MYMK, DYNAP, LIN7B, ANKRD11, TENM4, DCST2, YIPF4, FAM234B, TSPAN2, SYNE4, FAM217A, MOSPD1, DCBLD2, NKD1, XKR7, CERS3, XKRX, VANGL2, PARVG, LINGO2, ROBO4, MILR1, PLN, SLC18B1, CLPTM1, LFNG, LY6G6D, RGMA, VOPP1, IGSF5, LRRC4C, DAB2IP, SLURP2, CDH22, MADD, GRID2IP, PRRT1, GLDN, GOLT1B, COBL, IL1RAPL1, SLC25A35, NOXA1, SPNS3, CDIP1, MGARP, TMEM109, SLC16A13, REEP3, MPC2, GRAMD1A, TMEM217, TMEM184A, ITLN1, NIBAN1, TMEM151B, PAQR4, CD207, PARVB, SLC35F2, CCDC51, MVB12B, LRFN5, ARHGEF5, AADACL3, LY6E, RHBDD3, PRRT2, CALD1, TMC4, APOLD1, GCA, GINM1, YIPF3, SLC9B1, ZDHHC18, AMIGO1, THSD1, HJV, PSENEN, ANO9, NUP35, PCDHA4, TSC1, BAMBI, SMIM19, TMEM70, YIPF1, SPACA1, TM7SF3, SIT1, AFAP1L1, PCDHA5, TRAPPC4, TMEM106A, ZDHHC24, TNRC6B, TMEM182, CDH24, NFASC, DSCAML1, NCKAP5, TMEM17, RGS21, SCAMP4, ARRDC3, ADIG, EMC7, MREG, LEPROTL1, LYPD6B, MS4A13, PLEKHB1, ZDHHC20, ITGA1, CYB561A3, IGFLR1, CDH18, PRRG4, WLS, MIMS2, TMEM94, FRY, ATP1A4, SLC35B3, LINGO4, ICOSLG, EMB, TMED3, KCNG2, MCUR1, CPEB1, BAG3, OPRPN, MBOAT2, CCNYL1, AMER3, MYZAP, TMEM74B, PCDHGB1, LRIG1, ARRB2, COL25A1, STOML3, SDC1, RGS7BP, AGRN, TNFSF9, COLQ, CD34, LRRTM4, JTB, CFAP65, IGSF9, CRLF2, SLC50A1, TIMD4, FAM187A, PCDHGA1, FOCAD, SLC25A53, TMEM270, GAP43, CDIPT, GDF1, TES, ARL6IP5, NSFL1C, FAM168B, TMEM127, ARAP3, TMEM178A, SMIM8, AKAP1, ECM2, MYOF, TMEM63C, ATRAID, SPOCK1, ZGRF1, GFRAL, CALHM1, ORMDL2, TMEM125, STIM2, CDV3, MEGF10, PCNX1, SHISA7, PCDHA9, WSCD1, KLHL32, VPS4A, CCDC127, RGS9BP, NIPA1, DPY19L1, LRRN2, GOLPH3, BFAR, DNAJB4, BSN, CATSPERD, CABP7, SERAC1, GPBP1L1, CNIH2, LY6D, EML2, BLNK, DNAJC22, TMEM132E, CD300LG, FNIP2, LRFN4, SHC4, RAPGEF6, GPSM1, EFR3A, TMEM229A, TREML4, TAS1R3, TMEM126B, GRAMD2A, ITM2A, MGAT5B, SMIM23, VSTM2A, RAB13, LSAMP, STRBP, PCDHB14, LETM1, CD96, ATPSCKMT, TMEM120A, SGIP1, ITM2C, ITPRIP, LRRC26, TMEM26, ACER2, LETM2, FREM3, FAM3A, ARHGAP10, TAPBPL, TMEM68, ESYT2, NAALADL2, TMEM100, RPH3AL, PARP8, TBC1D10A, SLC35F6, UBQLN2, CTXN3, MROH7, KLHL41, FNDC3A, SHISAL2A, RMDN2, RNF148, ZFYVE27, GOLM2, LRRC37A, TOMM5, FER1L6, PTGFRN, BICD2, UPK3B, VMP1, CALM1, FYB1, TSPAN15, LRRC8E, MANSC1, LRIG3, AHNAK2, DST, LIMS2, SLC6A7, CLSTN2, VAMP7, IL17RD, MRAP2, SERINC4, MANSC4, RGS13, TSPAN5, FOXRED1, CBLN1, LY6G6F, RGS5, FAM8A1, DPY19L2, REEP4, CRYL1, CSMD1, ABHD16A, LMAN1, LRRK1, TLCD1, TEX101, USE1, OTOP1, SPACA6, SEMA4A, PCDHB15, UPK1A, LRRC52, GSDMA, PSD2, LYSMD4, SNTG2, TRAF3IP3, CNKSR2, LAPTM4A, SHISAL2B, KLRB1, LACTBL1, TMCO2, XKR5, ESYT1, TMEM164, CDC50A, RTBDN, GXYLT2, KCNK1, DOK7, MOSPD2, LRRC8A, TMED2, LHFPL7, CDH4, SLC43A3, UBR4, IZUMO1, YIPF6, SHISA3, UNC13A, LCP1, CLDND2, CEP89, DAGLA, MINPP1, BEST3, TMEM80, MYO9A, TMEM205, FNDC10, DCSTAMP, LSP1, IFT25, STING1, CDKAL1, CLDN8, C2CD4C
Column: NIHMS1806832-supplement-4.xlsx-genelist-1110032F04RIK
Caption: system organization, and negative regulation of GTP binding protein (GTPase) activity (Figure 3C and **Table S3**)

Paper: PMC9133589
